Source: Rummagene, which extracts columns of genes from supplementary tables. Genes are given as human symbols even where the study used another organism, and not in the table's order.

Genes (19): U2AF1 IDH2 NPM1 DNMT3A RUNX1 ASXL1 SRSF2 FLT3 ETV6 NRAS IDH1 ZRSR2 TET2 TP53 EZH2 JAK2 KRAS SF3B1 CBL
Column: 41375_2024_2161_MOESM2_ESM.pdf-6-Unnamed_0; 41375_2024_2161_MOESM2_ESM.pdf-7-Unnamed_0

Paper: PMC10997501
